Gene lists read by software from the paper's tables and supplementary files (Rummagene). Names were converted to human gene symbols, whatever the organism studied; row order is not kept.

Genes (2316): TM2D3, RHOA, SLC25A40, MYCBP2, CDC40, UBTF, YY1, DZIP3, AFF4, SMAD1, KIF15, RTTN, PSMA6, TMED7, RPL3, TPBG, CCDC6, STK4, DNAJB6, PCDHGA12, RPS26, KLHL11, CSNK1A1, CDKN2AIP, PAFAH1B1, DYNLRB1, DTX3L, ATP8A1, GFPT1, PTK2B, TRMT11, LPIN2, SNRPC, MBIP, TTBK2, ORC3, USP24, FUS, DMTF1, TATDN1, ZKSCAN3, CBFB, FAF2, RBBP8, NAB1, CLTA, HOMER1, BBIP1, ACSL3, BLOC1S4, USP47, PTCH1, ELK3, KLLN, ELOVL5, IGFBP7, ABHD18, PPIL3, PICALM, UCHL5, ZBTB10, SLC30A5, TMEM165, MAPK1, ACTG1, UBC, NIPBL, LMO4, CYTH1, MRRF, HARS1, STT3A, U2SURP, IRGQ, SNX5, BAG2, FAIM, PDE7A, ABHD10, BACH1, RECK, EVI2A, WASF1, NCOA2, NSD3, LMNB1, NUP37, NOG, CAAP1, IMMP1L, ANKRD46, CCDC127, EAF2, PRPF38B, MAT2A, TRAF7, TTC14, GPR63, TRIM13, TBPL1, PPP1R12A, RPL37, EIF4EBP2, NEMF, SERBP1, CACYBP, THAP6, ASPM, FAM135A, GANAB, METTL3, SRFBP1, LEPROTL1, SNRPF, HEATR1, SUCLG1, RERE, NUP205, FLT3, NF2, ADGRA3, TSC22D2, ATXN2, MEF2A, ZNF766, PPP4R3A, RAB21, NLRP3, HHEX, HIF1A, CPEB2, CALR, RPL13A, MANBA, GSTCD, ELOA, WBP11, HMGA2, MSL2, AGBL3, METTL9, SETX, TICRR, PSPC1, MYL12B, SLK, RIMOC1, BROX, PNN, EBF1, SERINC1, DBR1, LDLRAD4, UBE2B, TOR1AIP1, HSPA9, CDKN2C, AP2B1, MCM3AP, MFSD8, RTF1, OPA1, FJX1, TIMM21, SRP54, SNRPB2, CPAP, PRORP, KRIT1, TRAPPC11, CCDC18, MYLIP, ABHD17B, ATM, PKNOX1, SUPT4H1, ZBTB4, LRRC41, PNMA1, NUP188, GLMN, TRIM59, CNOT6L, FH, MDM2, KIF11, P4HA1, NGLY1, VEZT, PRKAR1A, INO80C, TESK1, DNAJC25, SRSF4, FNBP1, CCDC90B, TRMT13, ANP32A, CORO1C, GMPR2, UHMK1, ACADM, HMGN1, DPY19L4, BZW1, CUL4B, COA1, SOCS6, SRSF2, RPL23, RPL34, TIMMDC1, ELK4, CD96, CTSC, UBQLN2, NDUFAF1, ZMYND8, CCDC77, CHIC2, TAF1D, FAF1, C12orf60, XRN2, CEP78, TBC1D8, C6orf52, NAF1, DDX17, BCAS4, SELENOH, RTL10, YBX3, RAMAC, REV1, HEXIM1, SDCBP, ACACA, ANKRD16, DCAKD, EXO1, PKN2, LIMA1, UBE2L3, STK39, TMED7-TICAM2, SCAF4, TGOLN2, HOOK3, LRRFIP2, RNF135, ZNF189, NDUFAF7, PPP1R15B, PIK3R1, ETS2, PRPF4, LYPLA1, SAP30, SKA3, TMEM131, DCAF10, RASSF3, VPS26A, TOGARAM1, CDC5L, DIABLO, SEC24B, CCAR1, TMEM87A, ARF1, GJC1, MAML1, PUS7, NUDT4B, KNTC1, EIF3E, HERC1, GOLGA7, MRPL1, DMXL1, PPP2R3C, MED13L, EFR3A, HNRNPH2, RPS7, RNF170, SMARCA4, SIAH2, ARL5A, RAB10, ZNF184, DUSP1, JMY, POFUT4, PROM1, PBX3, GALNT7, RGS2, CPSF2, POLR1D, ARPP19, LYSMD3, ABITRAM, CASP4, ATG12, SEH1L, OIP5, HEXB, SEC24A, TDP2, MLLT10, AURKA, TTPA, RPRD2, ZC3HC1, RNF130, CYP4V2, ALG2, NFAT5, AAK1, ATAD2, ESCO1, CDC73, PCLAF, DEPDC1, RCC1, PTP4A1, SMC6, PSMA5, IFI27L1, HDLBP, SATB1, C21orf91, ARK2N, NCAPG, TXN, SEPHS1, SASS6, NDUFS5, SPATS2, MSH3, HECTD1, HMGN5, SMIM15, WDR76, ID2, ITGB5, DHX36, BRD2, CCSAP, PREX1, VPS13B, MFSD11, ADAT2, NONO, DPYSL2, ASAH1, SLC4A1AP, MPC2, CCNG1, NCOR1, TTL, CDK19, CKLF, RINT1, PCNP, YBX1, PDE3B, NSUN6, APIP, CPSF3, CHD1, BLK, HOXA7, KPNA3, BCL2L11, SLC30A6, EMC7, SUPT16H, TPP2, PPIG, RMND1, GANC, CLASP2, VLDLR, OCIAD1, TRIM23, KPNA1, SCO1, ENC1, SLC11A2, KMT2C, STMP1, SLC38A2, LRRC8C, SEC62, ZWILCH, EIF4ENIF1, NDC80, LSM14A, PDAP1, COX6C, ANKRA2, FLI1, ALKBH5, DRG1, CASP3, CDK17, PANK2, TM2D2, IDH1, IQGAP1, UBXN4, EEF1A1, CNIH1, STRN3, FRS2, HASPIN, CAB39, MIDEAS, RFX3, MAD2L1, CHST11, CDK12, SYT1, XPOT, BUB1, PRDX6, SOX4, NDUFB9, G3BP2, FBXO33, SPTSSA, YWHAQ, NSD2, PARPBP, PIK3CD, SNX1, ESYT2, ADD3, ADAR, E2F7, CD99, FNDC3A, FSAF1, CREBZF, STARD4, FILIP1L, RPS27, GINS1, PIGL, KLHL42, ARF6, FAM76B, SMCHD1, MPZL1, ABHD15, KLRC4, BMPR1A, SCFD1, MCM10, MATR3, CCDC88C, ANO6, CMC4, URB2, SOX11, ZNF280D, DDB1, IARS1, MAN1A2, PTGER4, SGTB, SLC25A32, TTF2, MRPL19, GALNT2, EED, ZFAND6, RAB14, TRA2A, ING2, TRIM8, KRCC1, CLN6, MANEA, BRK1, RSBN1, EEF1E1, C9orf85, H2BC5, RAP1A, LIG3, TNRC18, SNRPG, SET, NSMCE4A, UGCG, SMC4, MARS2, SNX14, SLC39A1, RNF4, TTC13, BRCC3, TASL, ZBTB1, PRMT6, GBA1, TMBIM4, EIF5B, FOXK2, NAA38, TBCCD1, SLC16A1, DPH5, MDN1, LARS1, BRWD1, ZNF276, LRRK1, COPB2, SAMHD1, DDX42, HSP90B1, NDUFB5, CCNY, TSEN15, DDX24, TMPO, ZNF714, MID1IP1, ZBTB26, TMX1, CEP250, CIP2A, RBM14, PRIMPOL, ELF1, CDK6, KLF6, KLHL15, RPL5, TCEA1, FIBP, C2orf69, AP4S1, CDCA4, IDI1, LATS1, SETD1B, ATP2C1, GNB1L, SRSF3, ANAPC13, TCERG1, ERLEC1, SNX13, CRIPT, NR2C2, TRAM1, COMT, BUD31, PAX6, ARV1, ABI1, ARHGEF12, DICER1, EDEM1, FNBP1L, CENPW, AKAP13, COPS2, OGT, AKIRIN2, FIP1L1, CIITA, JADE1, RESF1, TM9SF3, GALK2, KDM6A, METTL23, IKZF1, POLR2A, COPA, USP1, RANBP9, TBL1XR1, SOX7, RELCH, SMAP1, AKAP1, CBX3, HLTF, REV3L, RBM6, DCAF6, SFT2D3, RRP8, ATXN7, MRPL57, EHBP1, NLN, RO60, ACOT13, WDR44, UBXN7, GDI2, KDM4C, CENPV, CISD2, MYO1B, KLF3, SLC25A36, RNF121, NAA16, POLR3E, GTF2I, ALG5, UBE2J1, CRCP, DDIT3, AGO2, TBK1, GUCY1A1, ZEB2, PAK1IP1, RPL38, MED21, NT5E, RCBTB2, SRGN, NME1-NME2, YBEY, EZR, CNOT2, TAMM41, PDZD8, VPS54, ATPSCKMT, MIS18BP1, TCAF1, SH3GLB1, ASPH, TEX10, RIF1, GSPT1, OGFOD1, RALY, TMEM68, SKA2, MRPL33, CCNT1, SLC20A1, GIN1, GOPC, FBXO7, RBM15, RAPGEF1, ADPRM, ATP5MK, CCT8, AASS, LMBRD2, NEDD1, CLASP1, CKS2, STAU1, JMJD1C, PYGB, GTF2A2, PAWR, PPP2R5C, EMB, PEX6, KIF5B, TTC9C, CAPRIN1, RUNX2, EID1, SLC39A6, CAT, ANAPC5, IRS1, APP, RALGAPA1, GEN1, PAN3, CRLF3, TSLIG2, MGME1, MYB, AMD1, CNST, SERINC5, TSLIG3A, RBM18, PEX13, ZHX2, GABPB1, PIK3CA, CUL3, MGAT2, USP38, PAK2, ARHGAP25, CDCA7, LARP4, MLEC, PPP3CC, ZNF638, KIFC1, TGIF2, C5orf24, FKBP3, ATR, ZBED4, CCNJ, PIK3R3, INTS5, PARK7, DDX1, ARIH2, RTRAF, AFG2B, GPHN, NEDD8, ITPRID2, AP3S1, BRD8, EPC1, PRPS1, BUB3, TDRD3, WAC, CRTC3, EXOC6, ZBTB41, EIF3A, AZI2, ARHGAP15, PLAA, PELI1, EIF2S2, LAMTOR5, GSK3B, ZNF800, SSBP2, ZFP91, MAP4K5, PTGR3, PPP2R5A, LCP2, ROCK1, R3HDM1, FBXO42, RTN4IP1, DEGS1, KAT6A, SGO2, LRP5, SNTB1, AFG2A, RAP1GDS1, LRRC27, CCNH, STK26, SLC9B2, GGNBP2, PHIP, IFT80, VEZF1, MDH1, SMC5, ORC6, RBM25, ADNP, RBM7, MTRF1L, OPN3, ZNF292, PPA2, CARNMT1, RNF13, ZBTB37, ANPEP, HNRNPA3, RNF146, CHPT1, HELLS, DAD1, CRTAP, RPL10A, NAA25, PRR11, RB1CC1, VAT1L, C12orf57, FAM53B, MCM3, ELP1, CRKL, ZNF770, TPD52L2, ME2, CEBPA, TPD52, ZNF83, ABHD4, HNRNPK, MOCS3, RNF111, DEK, TKFC, ITGB8, USP13, LSM6, RNF34, SPN, SINHCAF, GNB4, WEE1, XKR9, H3-3A, HOXA6, NOCT, MTIF2, ERH, KLHL28, HMGN2, PGBD4, DIDO1, NUDT21, PIK3AP1, PRP4K, KIF20A, COCH, CGAS, PSAT1, ARSK, RSPRY1, SETD5, KCTD3, MMUT, ZBTB35, PUS10, NCK1, PAXBP1, CALU, BID, RPL29, CPNE8, SMARCA2, MBLAC2, EPB41, HMMR, UQCC3, ZFP36L1, LTV1, BTG2, PIK3C3, MTRFR, MRFAP1, CAMK2D, IFT74, ZNF394, USP4, ABHD3, USP37, HAPSTR1, DNAJC9, STC2, TADA2A, SPIDR, NCSTN, WDR37, CSNK1G1, ST7L, CXCR4, DROSHA, PPP3CB, USP3, GPX1, BRD1, NIF3L1, SPCS3, RSRC2, YME1L1, CLEC2D, HSPD1, AIDA, S1PR4, H2BC12, SIRT1, HNRNPU, CSTF1, PFKFB3, HLA-DPA1, B2M, PRPF39, OSBPL8, CCNB2, REEP5, SEC11A, TXNRD2, RPAP2, SUPT7L, RFXAP, TRABD, PAX5, SS18, RNASEH2B, PLEKHF2, MEX3C, CCNT2, CITED2, TXNRD1, ABRACL, ACAP2, RNF115, SLC12A2, GOT2, RBM26, HNRNPUL2, MACROH2A1, CDK13, SCFD2, KRR1, EIF4E, UGGT1, DSE, CEP76, ITM2B, AP1AR, MBNL3, ATF7, VPS13A, HMGB1, NCAPH, CNOT9, TMEM60, NOAZFP, CLDND1, NOL7, SMIM19, AGPAT5, SOWAHD, CACNB4, DCP1A, ATL3, PPP2R5E, DLGAP5, NUDCD2, HMGCR, PRMT3, MPHOSPH10, CETN3, CLNS1A, BCL2, BEND4, MCUB, PRIM2, NFYA, CELF1, GNAS, TRAPPC13, AGO3, RAB3GAP2, CEP120, FSIP1, ZNF33B, MOB1A, SMARCC1, KTN1, RFX7, ELP4, DEPDC4, VRK2, CGGBP1, CDK14, THAP1, ATP11B, NIN, OFD1, LRIG1, RETREG3, CMSS1, SLC31A1, TAF4B, FHL1, TRAPPC10, NKIRAS1, CSE1L, PSME3IP1, TSG101, CFAP97, PDHX, LYRM2, RSBN1L, SLMAP, RUNX1, USP6NL, TOMM20, STARD7, CCNC, C11orf71, COX20, MCFD2, COX5A, SPART, MRPS18B, PLD1, WDR82, AFDN, BNIP2, SREBF2, APOLD1, CCDC82, CUL1, EPRS1, CPSF6, MOB4, UBE2W, ERLIN1, PET117, PLEKHG3, WHAMM, CBLB, CNOT4, RAF1, SNX25, HDAC1, IRAG2, NRF1, PLXDC2, KPNA4, XRN1, NDUFAF2, CSDE1, ZNF22, DONSON, UBASH3B, NFATC3, ARL5B, BRD10, HAUS3, ANP32B, CCDC97, CNDP2, CDKN2A, CCDC69, PEX3, LCP1, SLC7A1, CATSPERD, JMJD6, FBXO38, BRIP1, PKM, THUMPD2, NOC3L, RPN1, PHGDH, MRPL18, NDUFB1, NDUFV2, TGS1, FRAT2, MRPS30, RPL22, UBXN2A, ARID1B, PRH1, EIF4E2, USP25, LRCH3, ITGA4, APPL1, TIGD1, ARHGAP21, DCAF16, LMO2, RCHY1, UBE4A, ZNF397, LEMD3, TNKS2, DTL, SDHA, GPBP1, MAP3K1, THUMPD3, USP48, WAPL, WNK1, MTRR, FRYL, VPS72, DNAJC2, PTPN9, CCT4, GUF1, ZNF197, TXLNG, MICOS10, EPB41L2, MTMR10, MYC, NSUN3, ERAP1, TBC1D14, RNF2, PPID, SMC3, EPS15, GNAI1, SEC61B, ANGEL2, PMAIP1, PPP1R2, RBM23, LONP1, FEM1C, SZRD1, NSMAF, LUC7L3, TUBD1, CDKN3, SREK1, ARRDC3, MND1, IWS1, FGD6, MASTL, DCTD, CENPA, JUNB, SAV1, RAB27A, COG8, NRROS, MACIR, PRDX1, RBM48, ARID4B, YWHAZ, UBE2Q2, SPTAN1, HSD17B11, SUSD6, CCDC148, FBXO15, SPRY2, PALM2AKAP2, ASB3, AP3M1, CYFIP1, LRRC1, PPP3R1, PLCL2, PHF10, LRP6, PEBP1, PTPN6, RIPK2, TSHZ1, SLC38A1, SKP1, SDE2, TWF1, ZNF622, CLEC2B, FBXL17, RCSD1, PSMD6, SH3BGRL, MORC3, CDKN1B, QKI, PIK3CG, CD58, LPXN, KDM1A, SPECC1L, TRPM2, HNRNPDL, RBM33, TBCC, PSMG2, C18orf54, BMF, ACTR10, C3orf38, GORAB, MYL12A, YTHDC1, MKRN2, IGF1R, DNAJB14, WBP4, WDR74, ZNF689, HSPE1, EDEM3, CEP85, ETV6, TBC1D15, RPP38, IRAK3, IDE, PCK2, LEPROT, TMBIM6, PSD3, LPIN1, ELOC, ROMO1, RPL10, RNF11, ZNF398, HMGN3, DYNC1H1, CEBPZ, TRNT1, ROBO1, UBE3A, RB1, SPTLC2, RRM1, ARL15, RHEB, DR1, CENPQ, MARCKS, KHDC1, TMEM65, ERBIN, CDK1, TMEM59, SRSF8, LTAP1, TLE4, FAM120AOS, COP1, NR3C1, ZNF804A, TTC39C, FLVCR1, CXXC5, POLK, ZNF420, IER5, ECPAS, GLA, POLDIP3, AGPS, GPR176, TYW5, RAD51, POLR1B, FBH1, CHCHD7, RPL4, SP3, ARID5B, NME6, FOXO3, ACAA2, TGFBR2, PSME4, ZC3HAV1, SOS2, NT5C3A, RWDD1, PKP4, MBNL1, CLIC4, LRIF1, PCNX4, RPS15A, CHD9, TBC1D4, RBM5, TMED5, RICTOR, PCNA, VPS35, SRP14, ORC1, KANSL1L, TRMT61B, VPS9D1, MMADHC, LIN9, BCL7A, ZCCHC2, RBM34, TGIF1, H2AC18, HACD1, BAG1, PKIB, CCDC88A, GGPS1, ETNK1, ANKRD11, ZNF670, LRCH1, PIEZO1, CLK1, EIF3J, ZC3H7B, TMEM184C, VIRMA, ARPP21, TMF1, SLC3A2, YAF2, CTNNB1, AMMECR1, SMAD4, BCR, PI4K2B, PTPRR, NUFIP2, RNF138, SYK, SLC7A6, POMP, SLC33A2, SOS1, PTMA, IGF2BP3, METTL15, NFS1, RDX, PTEN, HIVEP2, UGT3A2, MARK3, RBM17, GTPBP10, SLC43A3, KTI12, DNM1L, TUT4, TAPT1, PTPN4, MRPL30, MAGOHB, RPL15, H2AX, TRIAP1, GAB1, RPF2, DNAJC7, DEPDC1B, CHMP5, CCT6A, NECTIN3, SIKE1, EIF1B, UBE2E3, PROSER1, DERA, PPM1K, ANKRD33B, ZBTB33, ZFHX3, MED23, NIP7, EMG1, RPS4X, INTS12, ADH5, EXO5, ZFP36L2, FNIP1, LRR1, MKI67, MTR, TOPORS, TAF5L, MAP4K4, ZBED11, SFT2D1, UBR1, RPS23, GRSF1, IRF2BP2, CALM1, ZRANB3, MDFIC, SPIN4, DCUN1D1, HARS2, CDC37L1, LRBA, MRPL47, KIAA1143, RFWD3, CDC123, CD164, SETD7, DCPH1, STK17B, BTG1, CCDC85B, UBA2, ATP2A2, RSRP1, VRK1, PDE4DIP, GAS2L3, NT5C2, POLD3, UQCRH, PHC2, ZDHHC2, ADIPOR2, PHKB, KLRK1, HIPK3, FAM43A, ANP32E, OXCT1, S100A10, SARAF, SELENOT, TBC1D23, ATAD1, EZH2, ATRNL1, SENP6, UBE2K, MAP4K3, IPO7, RBMX, SNX2, ERMARD, PDS5B, CYREN, ITFG1, ERCC8, KBTBD2, ENOPH1, CEP192, PELI2, OTULIN, PDCD5, ADK, FKBP5, KATNAL1, YWHAG, ERO1A, RIC1, PTBP3, TOB1, CSTF3, USF1, METAP1, ATL2, AZIN1, KCMF1, H2AC19, ABCB10, TRIM25, FBXO11, CSKMT, SREK1IP1, MAP3K5, NKIRAS2, ENKUR, KIF18A, GMCL1, ISL2, LYN, GOLIM4, ZNF747, NBAS, CTBP2, ZC3H10, FUT4, AK2, CDC42, RNF168, MED13, WDR1, THAP4, HIGD1A, AK3, REPIN1, DHX9, IQCB1, P2RY8, TMEM248, SAFB2, ABHD12, CCDC14, GSTO1, DPY19L3, LPAR6, GPCPD1, MAP3K20, STAT1, PLK4, MSH6, ZFX, MSANTD2, SESTD1, SLIRP, FGFR1OP2, IMP3, GREM1, HDGFL3, SDHAF3, WASHC4, DDX3X, C12orf75, KIF23, LONRF1, TUBA1B, MELK, SLFN11, CHEK1, TLNRD1, RAB9A, GLUD1, FRY, RIOK1, ST13, RHOH, METAP2, CAPZA1, TRIM24, PITPNC1, VPS36, VPS13C, USP43, GTF2B, DCUN1D5, HELZ, ELP5, SETD4, COQ10B, BAHCC1, CCDC47, HNRNPF, DYNC1LI1, VDAC1, SLAIN1, XPO1, PPP1R10, HMGCS1, DAGLB, MTMR12, PNISR, PAIP1, KIF20B, CSGALNACT2, ACTR3, FARSB, PHF6, HMGXB4, NCK2, EIF2A, CEBPG, ANKRD40, HMGB2, TAF1A, SAFB, UNC50, PPAT, BIRC6, PRDM2, UHRF2, NR2C1, DDIT4, PPP1CB, ITGB3BP, XPNPEP3, TLK1, NBN, NHLRC3, ADAM10, PRPF38A, WRNIP1, FYTTD1, SGK1, TNPO1, MAPRE2, CTDSPL2, HNRNPA2B1, TCTA, PCNX1, BRCA2, KCTD12, ACCS, OTUD1, ASXL1, TEX2, B3GNT2, KDM2A, MED17, DDHD1, NDUFA1, RAB33B, ARGLU1, TRMO, FUT8, CYCS, BCOR, NDUFA12, NDUFC1, PAICS, ECHDC1, LITAF, NACA, CYTIP, CLIP1, RAPGEF6, RMI1, SHOC2, TTC7A, TMEM138, FAM120A, CTR9, RNF145, PTP4A2, ZNF592, ANKIB1, MIA2, POU2F1, NUSAP1, PHF19, PRKCE, PDE12, PHC3, APBB2, GNL3, RWDD2B, CSNK1G3, HEXIM2, DUSP22, HLX, SACK1D, ASAP2, ATL1, BCL11A, CERT1, RNF19A, RTCA, SETD2, LRRC8B, MEIS1, INTS13, SLC30A9, CHD1L, LEF1, SHLD2, SYNCRIP, HMGN4, TASOR2, TSPYL1, DCAF13, PEX2, RAB3GAP1, STAG2, IFNAR2, CREB1, C5orf22, ZMIZ1, IER2, MIER1, CD47, UBE2N, ADSS2, SLC25A24, RPF1, APAF1, TOP1, FBXW7, USP33, FMNL2, FAM227B, TCEANC2, RPL36A, BKGD, RNF139, ARHGAP17, CCDC138, TOMM34, TPGS2, RREB1, SLC33A1, SELENOI, FRMD4B, NUDT6, SEC31A, PUDP, TRAF3, ABCE1, REST, ZBTB25, DCK, CCT5, GTF2E2, NETO2, CWC27, MGAT4A, SPEN, RDH10, MRPL13, EEF1B2, DESI2, WTAP, MFAP1, SLC39A10, N4BP2L1, WIPF1, PPP1CC, INTS2, SLC71A1, ZNF655, CDKAL1, KPNA5, MGA, CEP350, PIGF, RPS6KA3, IDH2, HSF2, MED30, INTS7, TMSB4X, BCAT1, KDM5A, GOLGA4, PPM1D, INTS8, ATG4B, KIAA1328, NUDT5, NNT, TXNDC9, RPSA, TNFAIP8, ILF3, TBC1D5, PBRM1, ZC3H4, TRIP12, NUDT3, MTHFD2L, EVI2B, MRE11, RPL17, TSFM, PRADC1, CDC42EP3, BTAF1, STOML2, MBP, TIA1, ATAD5, SFMBT1, DIAPH1, USPL1, ITGB1BP1, SMAD2, ZNF614, LARP1B, CENPE, CCND3, FAM91A1, AFF1, COX7A2L, GLG1, USP34, FAM133B, PSMA1, DHFR, OXA1L, BCL6, RPL9, HNRNPR, ATAD2B, USP15, PYCR2, AASDHPPT, ZFAND5, PSMA3, SLC2A3, GOLM1, TASOR, TUBA1C, IL7R, PIGN, INO80D, MKLN1, DCLRE1C, N4BP2L2, ORC2, GNB1, OGA, SERP1, ZNF92, STAG1, NDE1, SLC35A3, OTUD4, EBAG9, KIF2C, IRF2, UTP15, TMEM230, DIS3L, PDCD11, PAFAH1B2, SCAF8, FBXW11, RPL41, RIOX2, TTI2, ZFAND1, TRIB2, ANAPC10, DHFR2, PPA1, TTC32, PCBP1, SCAF11, AMOTL1, JARID2, CHD7, ZFR, MTAP, TRAPPC2, FKBP15, FBXO36, ELF2, TGFBR1, EIF4G2, TMA16, ZNF706, ZBED5, ST3GAL1, PHB2, ZC3H12C, CREB3L4, CCDC174, UBE2D2, KLHL20, QSER1, EP300, ELOVL6, ANKRD49, PDLIM1, DDX21, LPAR5, ARAP2, PRELID3A, CCNL1, QRSL1, REEP3, TRAPPC8, STK38, TIAM1, TCP1, CACNA2D4, DUT, CBX5, NUDT4, FBXL5, FAM78A, PXT1, FBXO5, ZNF410, PPM1L, FASTKD1, LIAS, SLC39A9, DGKE, CNTLN, MCCC1, PSMD14, JRKL, MINDY2, CYP51A1, TM9SF4, PYM1, ILF2, ANKRD17, LIN54, NAA15, SPPL2A, ASH2L, WSB1, WDR47, SNTB2, HOXA9, VCL, YLPM1, ZC3H15, STK17A, GATC, HSPA5, HNRNPD, RTN4, DNAAF2, MTCP1, HDGF, MED12L, LACTB2, MTO1, RIGI, RNF220, RPLP1, MAP2K1, CALM2, MITD1, SOD1, ILKAP, EMSY, VHL, CDC26, THOC2, ZSWIM6, LDHA, KDM3B, FASTKD3, STAT5B, IKBIP, TAB2, TWIST1, HERC4, SNRNP48, EXOSC8, WDR26, TRAF3IP2, GAS1, HINT1, WASL, ARL8B, HP1BP3, DYRK1A, ARL1, NPAT, POLR1F, ARHGEF6, RPL21, RUBCN, CTCF, CSPP1, DNAJC19, SRPK1, SMARCA5, STAM, DIMT1, ZNF487, LEPR, THOC7, ADAM9, RPS6KB1, SRSF11, SERTAD2, ACTMAP, TES, KBTBD3, USP22, MTBP, HDAC2, ZCCHC7, PPTC7, TMEM64, DSCC1, ZNF143, OARD1, RNF7, H2AZ1, LIMD2, CEP63, SOCS4, CTDNEP1, DENND5A, CDC50A, CANX, PRR4, LIN7C, NME1, TASP1, DCAF7, ZMYND11, ANXA2R, C8orf76, UBAP2L, HSDL2, PLPBP, ZNF639, RASSF2, SKP2, PHLPP1, METTL4, C4orf33, RPL24, IBTK, BMPR2, ERCC6L2, ADAM17, HNRNPA1, DPM1, TTC21B, PDCD6IP, MMD, SGO1, TOMM5, DDX6, RWDD4, MINPP1, RYBP, IRF1, CHSY1, CENPU, THAP2, KMT2E, GLB1, MCU, SEMA3A, C9orf40, PM20D2, KCTD20, MTCH2, APBB1IP, CDKN1A, BMP2K, CERS6, G2E3, NEK7, PCNT, KLF12, VGLL4, CHKA, EMC3, TXNL1, PHTF2, G3BP1, TUBG1, CBX1, MMP14, POGZ, GPATCH8, MAT2B, RC3H2, RPL36AL, MAPK14, FBXL4, ZBTB2, SLC43A2, RPS20, ELP2, CHAC2, RNF38, NDUFS1, ACAD11, EIF2AK3, RPS3A, TMPPE, OXR1, LBR, PGM2, EFCAB7, LONP2, WDFY4, TCF3, ERG, TM7SF3, TOP2B, PTPN12, SCLT1, DOCK4, B3GALNT2, PEX1, SIK2, ZKSCAN4, CHERP, DNAJC25-GNG10, YAE1, LAMP5, UBA5, TYMS, WDHD1, GNPAT, GLRX5, ZHX1, MED28, ABL1, SYPL1, LRRC40, SLC1A4, CREB3L2, SUV39H2, PPFIBP1, TRAPPC6B, SF3B1, AGTPBP1, GNAQ, GRPEL1, PGAM5, KCNQ5, ARID2, MTHFD1, FANCM, SMC2, TBCA, C15orf40, TRA2B, ATF2, AUTS2, CYB561A3, ATG16L1, LNPEP, OSBPL11, TP53BP2, PARP9, POLR3C, DGKD, RAB5IF, TRHDE, TAF9, ITPR2, ANKRD12, TOP2A, MRC2, ZSCAN31, NOP58, KLF7, C21orf58, LNX2, POLR3G, ZNF217, MED14, ADGRF3, AFG3L2, HMX3, FANCL, PIKFYVE, ZFYVE16, SSR3, HADH, SKIC3, ATF1, ZNF576, SLC39A8, UBP1, FBXW4, MTDH, KNL1, TARBP1, STAU2, TP53I13, GMPS, SVIP, RBKS, STT3B, WDPCP, CHORDC1, NFKBIA, ATP5F1B, ST6GAL1, MAGI3, IGF2R, KLHL8, BAZ1A, NFE2L2, ZNF302, PCDHGC5, SUPT3H, OTUD6B, GOLPH3, PCMTD1, THNSL1, LIMD1, TFB2M, SLC20A2, IKZF2, TMEM70, CD2AP, EPN1, TCF12, ABCC1, TSLIG3B, E2F2, UHRF1, PRDM10, RIPOR2, RARS2, CAND1, RNF113A, KLHL9, RBM12B, GABPA, FBXO34, WWP1, WDR75, DNAJC13, SCYL2, TMEM245, SNU13, PPP1R21, VDAC2, JAK1, GMNN, BAZ1B, DIPK2A, RPL31, TUT1, GADD45B, ARL6IP5, GCNT1, DCP2, DNAJA2, USP12, SC5D, UBQLN1, SUMO2, ZNF326, MTERF4, FOXP1, INPP5D, PTPN2, MEF2C, CENPC, RRAGA, DOLK, UBE2D3, ZCCHC8, HOXA10, ZFP30, PRKAA1, CELF2, FXN, AKAP9, KIF2A, BPTF, TMEM41B, CAGE1, PLAG1, PLEKHO1, VAPA, DUSP10, IVNS1ABP, ILK, PRR14L, NGRN, EEF1AKMT1, BABAM2, SEC22B, NUP50, ZZZ3, RAB12, MON2, HNRNPA0, EXOSC6, TNIP1, STAM2, SNRPA, NARS2, RAB30, FOSL2, DBF4, RAD17, GNG5, H2BC9, MCEE, ZFC3H1, PRSS12, PCDHGC3, CCDC117, XBP1, ATP5PF, C15orf61, BICD1, CNOT8, DTWD1, COA5, RPL37A, EIF4H, DYNLT2, ZNRF1, ALKBH1, ATXN7L3B, MRPL50, FUBP1, BTF3, CEP57, MCL1, ATP1B3, STRAP, SPRED1, CDC25A, MTIF3, AEBP2, ODC1, HS2ST1, MCMBP, MAN2A1, WDR4, PSPH, NEK9, TRIM27, SPIN1, GNAI3, CCT7, DOCK11
Column: mmc1.xls-RS411_SEM_common_AF4_MLLN_K79Me-MLL_AF4_H3K79me3_SEM_n_2490; mmc1.xls-MLLN_AF4_K79me2_SEM-x
Caption: (Figures 1B–1D). We identified 603 gene targets that met all three criteria (Figure 1D; **Table S1**)  Table S1. MLL-AF4 ChIP-Seq Target Genes in RS4;11 and SEM Cells, Related to Figure 1

Genes (382): PRKACB, SRI, ADARB1, ASPNAT, POLRMT, DTNBP1, FGFRL1, APOL2, SCD, ZFTRAF1, DLG3, BRAF, RELL1, ARFGEF1, MAN2B1, PODXL, DEDD2, TNFRSF10D, PLCG2, BAP1, FOXRED2, ATP1A3, RAP1GAP2, TIMP2, FBXO22, MRS2, PSMB10, PHF7, PARD3, PICK1, MGMT, OAZ2, TLR10, TPRN, H3C10, CIAO3, ZNF691, TRAPPC14, CD59, SMOC1, SH3GLB2, GTPBP3, DENND6B, WDR59, NINJ1, HES6, DYNC2I1, TNFRSF10B, SPG21, ATG2A, LYRM1, GRAMD4, STYX, CCDC81, EFNB2, SEMA4D, LRRC45, HMCES, RGS12, H6PD, MEST, PLXND1, GPR150, HPS4, RSPH14, ZNF484, MGAT4B, CEP68, TRAPPC9, FOXO1, VEGFB, ZBTB45, FGF6, APOL3, IFTAP, MGST2, SRRD, ATP2B4, JKAMP, ZFAND2B, C11orf68, OGG1, MEGF6, NTSR1, SMAD9, ZNF513, APOL6, ANKRD39, DENND1A, MAD2L2, TMT1A, LCN6, PDE8A, MFNG, TNFRSF1A, PTPMT1, SLC25A35, IL2RG, FOXN3, CRIM1, S100A4, RIC8B, NDUFAF6, VAV3, STAMBPL1, HMHB1, PWWP2B, UBE2H, EBF3, FANCC, LY86, GTF3C6, TMEM9B, GYPC, DCUN1D3, NLRC5, SNX16, GRIN2B, GADD45A, MOB2, CD180, MRPL34, APBA1, NIBAN3, CCNE2, ATP10A, SHKBP1, FAM110A, DCAF5, SWSAP1, GNG10, RTN4R, OSBPL3, BORCS6, MYO18B, MT1X, MAML3, MIGA1, TMTC4, AP4B1, PTPA, CWF19L1, ATRAID, SLC22A16, OAS2, RANGRF, ETFB, TPST2, PITPNM2, SCML4, CD79B, CPT1A, POU2AF1, NIPAL3, KIFBP, CLDND2, JADE2, EME2, L3HYPDH, SEMA6C, IL16, PHLDA3, CMIP, C11orf24, AKIP1, MAGI1, EEIG2, TBX18, SLC29A2, SESN2, SMYD2, AGAP2, BTBD10, ENDOD1, NTRK1, ANXA6, BAMBI, GABRD, CYB561D2, LCLAT1, DCLRE1B, GPR18, MAP1LC3B, SRPK3, CBY3, LRFN2, TSPO, LOC728743, PGGHG, SH3BP2, GBE1, ASL, NPRL2, NFATC2, CHST14, CRADD, ECI1, ERLIN2, ATXN7L1, ZNF605, SERPINB12, IMPDH1, DOK3, SIGIRR, VILL, ASB7, PPM1F, SCCPDH, CCPG1, CLMN, ABHD11, MAN2A2, NLRP1, TP53I11, HDAC9, LBH, GNAZ, MIF4GD, CDS2, PAG1, CD24, VSIG10, NRN1, HRH2, BIK, MBNL2, ITPKA, PCYOX1L, GPSM1, RASGRP1, BBC3, RMI2, LYRM7, TG, TNFSF4, FCHO1, BMAL1, RAG1, ACSS1, TMEM214, ATXN1, DCXR, ACAT2, SMG8, FXYD7, SKAP2, NRIP1, RHOB, ABCB1, CDK5R1, PIDD1, CDK2AP1, PAN2, CD9, DEPP1, GXYLT1, PHF8, TMEM106C, CSRP2, XKR4, SH2D2A, NRP1, UCK1, MTMR4, MTCL1, FAM219A, CLEC16A, CMTM3, IFFO2, DIPK1B, ITPKB, VWA8, CAMK1D, IGF2BP2, TET3, ALDH18A1, XPNPEP1, DNAJC30, ZMAT3, NAIF1, DHODH, NEGR1, CIZ1, RUNDC3B, RNF125, TRIM41, ELK1, CYB5R3, YIPF6, NTAQ1, TMBIM1, NCKAP5, NPM3, CEP57L1, SOCS2, FBXL13, LPCAT4, LINS1, FLII, DNAI1, ANKRD13B, IL1B, SCARB2, THAP3, EFNA4, DLEU7, AFF3, PAOX, SLA, GCSAM, SMCO4, ST6GALNAC4, SLC25A22, FIS1, NSD1, TECPR1, SPATS2L, MNMIP1, RPS6KA4, SLC12A7, RTP4, PFDN4, MYO10, C22orf15, NME3, ZIC5, HTRA3, SYNE2, CASD1, SLC25A10, HSPB1, CD70, KCNA6, RAG2, CC2D2B, CTNNAL1, ADA, SRPK2, KCNMB2, RHOBTB3, NLK, CST7, PDPN, GFI1, DRAP1, DENND2B, ADISSP, KLHL6, SCAI, DIPK1C, CCN2, TCIRG1, PARP8, PLCB1, PLOD1, RBM42, VPS37B, SH2D4B, ATP9A, CRAMP1, GTSF1, BUD23, PTPRC, SAMTOR, MANEAL, SPAG7, MIER2, MAST4, UBN2, DNM3, ADAMTS10, MRPS34, USP49, NRXN2, ARMC10, INTS10, PLXNC1, INPP5E, TTC24, PER2, IFT140, EHBP1L1
Column: mmc1.xls-RS411_SEM_common_H3K79Me2-RS411_only_n_403
Caption: (Figures 1B–1D). We identified 603 gene targets that met all three criteria (Figure 1D; **Table S1**)  Table S1. MLL-AF4 ChIP-Seq Target Genes in RS4;11 and SEM Cells, Related to Figure 1

Paper: PMC3607232 (part 5 of 8)
